Paper: PMC6345028 (part 9 of 12)
Source: Rummagene, which extracts columns of genes from supplementary tables. Genes are given as human symbols even where the study used another organism, and not in the table's order.

Column: 13073_2019_615_MOESM5_ESM.xlsx-Cluster_5-Gene
Genes (2017): RPIA, DCAF16, AFF3, HNRNPA0, TK1, BLOC1S6, LY6E, SMYD4, CLU, LAMP2, SGO1, ZNF682, NUDT11, UNC45A, BLOC1S5, PARP2, FOXS1, CSTF2T, PPRC1, ADI1, TIPIN, ZNF730, TP53I3, H1-0, TRAM2, EXOSC2, ATP5F1A, AP2S1, ILKAP, ESCO2, CXCL12, CTSD, TMSB15B, RNF138, PRR11, AURKB, GPI, PIN1, ARHGAP11A, NHP2, CDC5L, ANKRD35, LRRC8A, NOLC1, SRSF2, LARP1B, ZNF184, AZIN1, TPBG, CENPH, CDCA4, RFC2, TNFAIP8, OXCT1, HOPX, BUB3, SLC3A2, CDC6, ARHGEF26, EEF1AKMT2, TACC3, UBE2J1, PRDX2, SNRPB, GLRX2, POLR2I, RBL1, CMTM7, C1orf174, DTL, PYCR1, OGN, TOR3A, CDK1, SLC39A3, FILIP1, DDR2, NR3C1, NVL, COX7C, NDUFA6, GART, IFRD2, IP6K2, DERA, HOXC8, ALDH7A1, H2AZ2, UBE2T, ARMC1, DIAPH3, GXYLT1, SNRPC, GNAQ, GTF2A1, TWSG1, FBXO5, TRIM28, CHAF1B, CDKN3, PMS1, GLI3, TMEM183A, ASNSD1, RPL37A, METTL21A, TDRD3, NSD3, RPL28, PTPN14, MEIS1, GGCT, DNAH14, THUMPD1, DESI2, IGFBP5, PTTG1, ST3GAL4, ATP5IF1, GINS2, ZCRB1, CTDSPL, HMGB3, NUP85, CYCS, OAF, CNPY3, TTK, CREBZF, NCLN, HDAC2, AP3B1, ATAD2, UBE2N, MCM7, NME1, CHRAC1, TXN, RHBDD2, KLF12, CDC45, TTF1, EXOSC10, RPL37, USP1, MTCH1, SYNE2, DPH7, USP37, LRRCC1, ARPC1A, RFC1, USP48, TJP1, ENOSF1, DPYSL4, NDUFB7, C3orf70, VPS4A, RNF8, E2F4, S1PR3, CEBPG, H1-3, PCLAF, NAF1, ILF3, PRPF19, FIGNL1, CEP57L1, TIMM21, HOXB7, TMEM60, PLCXD1, CRMP1, CHMP1B, PHF5A, CEP128, UQCRQ, TNS2, CENPN, CDC42EP4, EZR, MYH10, MVK, ZBTB35, SUMO2, NDUFS3, MANF, PHF14, RAD21, PCOLCE, EIF3G, SPCS1, XRN2, HACD3, RFT1, SMS, TMEM107, RPL26, TIFA, PA2G4, PPM1D, PPM1K, RNGTT, BEND5, CYYR1, MCM3, QSER1, PABPC1, RPLP1, DTYMK, PHF19, MYL9, POSTN, RAD51C, COMMD6, SERPINB6, TOP2B, MYO1B, TIMP2, SAP30BP, NUDCD1, ELOVL6, PPIH, GINS1, ARHGAP1, IER3IP1, NEK3, EMP2, HNRNPA2B1, SMC5, CDKAL1, GABPB1, KIF20B, MOV10, CNOT9, WDR82, PYCR2, SPART, FARSB, UBXN11, LENG1, RAD18, ANLN, SPATS2, TFAM, ANXA5, TSEN34, UQCRC2, EPS8, FNIP2, RPL36AL, ZNF622, OIP5, ACOT7, SAR1B, TGS1, KTN1, IMMT, PCNT, KATNBL1, AHI1, CHML, SFRP2, PSMD14, HMGN2, NDUFAF5, FAM161A, RPA1, CAMK1, HNRNPR, CYB5A, NOM1, RNF24, SF3B3, KCTD12, KIF14, ZNF675, MND1, MCM4, RIC8B, PHLDA1, PRC1, H1-4, MRPL11, RSRC1, MGST2, NAP1L4, KIF4A, JUN, NDUFAF2, FAM13A, HNRNPU, KCTD6, MYO1C, IFITM3, THYN1, GOSR1, VPS29, HAUS2, UMPS, GTSE1, MTAP, UBC, SPATA6, PPIG, TCF21, IFI16, FIBP, CENPO, JADE1, SLC35H1, VBP1, PDLIM7, PAX8, BARD1, ZMAT2, NCAPG, LMO4, UBE2L3, TPM3, COX17, ELF2, MSH6, MZT2A, USP39, OBI1, NUP160, NUBP2, SRFBP1, U2AF1, RPSA, POLR1F, FABP5, STAG2, PUF60, HIP1, XTBD1, PAK1, ITSN2, RPAP3, SKP2, FAM162A, C1GALT1, PDS5B, RAN, PPP5C, C1orf122, NAA50, STMN1, RPS3, NME4, NOP58, C19orf25, ORC6, GTF3A, DDX11, SUMO1, RIF1, DCLRE1B, TMEM106C, C5orf34, YEATS4, PBK, SLC20A1, KNOP1, TPI1, POM121, GTPBP3, TCF12, NCAPG2, CCDC150, HS2ST1, ZCCHC17, PAFAH1B3, KDELR2, RAD9A, MDC1, PHGDH, SET, KHSRP, CCDC138, SCG5, KIAA1143, TMX1, SMDT1, GMEB1, SYNCRIP, PARPBP, DGCR6L, RNASET2, PRPF31, S100A6, EXOG, DDX56, LSM6, IDH2, MLH1, RTF1, KNTC1, KANK2, DBI, TTI1, PSMD8, ACAP2, RPA2, SLC33A1, ZBTB2, BRMS1L, NAB1, TCP1, ZNF385D, ALG2, CEP57, CDCA3, KRT18, IGFBP4, HNRNPUL1, BAZ1A, STMN3, PHF20, VCAN, AKIP1, BTG3, CEP63, BUD13, B4GALT7, CYBC1, H1-5, SCD, ARID5A, ARHGAP35, VCF1, ASPH, PGAM1, ID2, ADPRS, WBP11, PABPC4, HAUS3, SCOC, CRBN, SRSF3, SLC31A1, SLC25A6, MRPL51, NFXL1, ADGRA2, SYF2, AHCY, PSAP, MZT1, NTMT1, METTL9, MESD, CCNB2, SPIN4, RARRES2, ZFP90, SPRED2, LSM7, GCAT, C4orf33, RBX1, SKP1, ITPRIPL2, ZNF232, CCDC137, DHX9, XRCC5, CKS1B, NR2C2AP, ANKRD36C, AK3, EBP, TLK1, AHCTF1, SNRNP40, SS18L2, CENPK, SLC25A5, SDCBP, NUP155, SAMM50, TRMT11, SUCLG2, UBE2J2, ALDH16A1, PDGFRA, FST, ATP5MC1, MRPL55, POLE4, MELK, MAP7D3, ZNF136, UGCG, DHPS, BUB1, DEK, GNL3, DIXDC1, CSRP2, PITHD1, TMSB15A, NANS, BCL7C, PPT1, ABCD3, CCSER2, PRDX3, TUBB6, DHRS7, PSMC2, TPRKB, DUT, TOR2A, MRTO4, SAMD1, ACTA2, ACD, RPS6KA5, MUTYH, CTNNAL1, HSF2, EDNRA, SLC43A3, EIF4A3, NF2, MASTL, AGTR2, THOC6, NUP35, SYDE1, RPLP2, RHEB, C2orf69, NUDT21, BCAM, FLI1, C5orf15, IGF2BP1, CDCA8, EXTL2, CHEK1, UBB, PSMC3IP, SART3, CAND1, SCCPDH, CCNE2, ARMC9, COL1A1, NUP62, FAM111A, SNAPC5, NES, PRPF3, CD74, MCM6, RPS2, HDAC6, S100A16, HSDL2, ATP5PB, OSBPL8, MVB12A, ERGIC2, TAF12, ANO6, EIF1, EIF3E, MIS12, EIF5A, CIB1, SMC2, NOP56, SUGP2, PCDH9, FAAP20, U2SURP, YAF2, MAD2L1, RDX, DYNLT2B, PPIL1, MMD, TUBG1, RBM4, ZNF680, SRRM2, BCLAF1, CKAP2, PHPT1, IL13RA1, HSPB1, RABEP1, TMEM97, EGFR, ATP6V1C1, ZNF138, GPANK1, NT5C3A, GPR161, PTMA, RNF126, SRP9, RABGGTB, AKR1B1, ZFP1, IPO7, KPNA3, FUOM, MPHOSPH9, RANBP1, PBRM1, DNM1L, MACROH2A2, CTCF, SEPTIN6, SF3A3, DCLRE1C, KEAP1, G2E3, RAD51AP1, RBM25, LSM5, UTP11, SEC62, EIF1AX, RPL4, PPP3CA, KPNA4, STIL, CRY1, METTL17, EHBP1, GSE1, GALNT1, TUSC3, HPRT1, AZI2, SIVA1, MPHOSPH6, LIN9, COL6A2, CZIB, TPM2, ICA1L, LSAMP, RIMKLB, PGLS, RBBP7, RPS16, PMM1, PHIP, TSN, SPATA33, IFI27L1, RANBP17, ASCC3, TOR1A, FANCL, GCHFR, PLSCR1, RLIG1, ASH2L, XPO1, NUDT15, HAUS8, UCHL5, HAUS5, GOLGB1, FCHSD2, RNF7, DIAPH1, MRE11, MAT2A, CD9, H2AC6, KCNJ8, FKBP5, SCAPER, GMNN, RNASEH2B, EPB41L2, CKS2, FBLN5, AURKAIP1, BAZ1B, CBR1, CSE1L, PTBP1, ETV1, CCNI, ATAD5, ORC1, PRKAA1, NRDC, PSMG3, NQO2, SCLT1, PIMREG, SPIN1, RCC2, AMOTL2, NPAT, HAAO, ARHGAP29, DGCR2, TMEM131L, MAPK3, PTGFRN, INO80E, HELLS, MDH2, TRAF4, RPL23A, RPL15, KNL1, SLF1, SRP54, EIF3F, ANAPC11, C1orf35, HNRNPD, SRD5A3, RFC3, SLC36A4, DHFR, NRP2, INIP, TMEM98, UBL4A, THUMPD2, RFWD3, SSU72, CKB, C5orf24, PHF13, KPNA2, PDGFRB, DKC1, FLNA, SNRNP70, RHNO1, ID3, SLC38A1, FKBP2, TULP3, GPX4, PACSIN3, CMC2, MTFR1, ZBTB8A, CD320, GTF3C5, MTERF3, CNBP, SEPTIN10, MPV17L2, GANAB, PSMB2, ACTL6A, POLR1E, NAE1, SPDL1, TCEAL3, NABP2, NUP93, PPM1G, NDUFS8, IFITM2, CEP15, H2AZ1, RPS12, ITGB1BP1, SCML1, MAP3K7, RTKN2, MRPL15, TGIF1, SSBP3, ACAT2, EIF4EBP2, MCM10, TMEM205, TCOF1, SDF2L1, MRM2, CHTF18, NCAPH, SYPL1, TOMM5, NUSAP1, LNPK, NFATC3, ASPM, CDK11A, CDH11, CIAO2A, IARS1, TMA7, MKI67, GNB5, PCBP1, UBE2I, PXDN, TEAD2, FHL2, CENPU, SON, SNRNP25, RASL11B, LMNB2, ZNF511, UCK2, ATP5MC2, GEMIN7, LRR1, DDIAS, PTGES3, SRPK1, GAMT, ARL6IP5, NAXE, LEF1, BTF3, SMARCA5, SSR2, UQCC3, PBX3, PHTF2, HNRNPA3, GPN3, TMEM59, SP3, KLHDC3, SIAH1, ANXA1, ST6GALNAC3, R3HDM1, SLBP, NDUFAF6, MECOM, TMEM237, SESTD1, LMF2, SOAT1, RAB13, ERI3, CPXM1, RPLP0, GNB4, SNRPE, SCARA3, CBX3, CEP135, FANCB, EIF4A2, DAXX, MSH2, S100PBP, IKBIP, KIF15, SNAI2, MIF, SMARCB1, RBMS1, COPS4, ACTR3, FUNDC2, YBX1, IMMP1L, GNAS, JPT2, H4C3, NDUFA10, TAGLN2, UCK1, FBL, PTP4A1, NEK2, SRP14, GMPS, SNRPA, SMAD5, GGH, CYREN, HIRIP3, MAPK10, EXOSC9, POLR2J, RPAIN, CBFB, PCNA, HMGB2, USP10, ANTXR2, EVL, POLR3K, ZNF300, THAP7, NTAN1, TOPBP1, EIPR1, HCFC1, NEDD8, SRRM1, GULP1, PCSK7, SMC3, ANP32A, NEDD1, ZNF568, NELFE, SRSF1, GCFC2, BIRC5, GJA1, CBX5, ACP2, FUZ, KANK4, EEF1B2, ARHGEF40, WIPF1, CIP2A, SECISBP2L, MCM5, TIPRL, CTBP2, SETD5, ZNF146, FERRY3, NASP, CNOT10, PRPS1, VAPB, SSNA1, FKBP3, FSTL1, PAQR8, MED30, FRMD4B, IPO5, CXADR, ING1, CHCHD6, CTPS1, CTDSPL2, RBBP8, CDC42EP3, EFEMP2, MRPS35, SNX17, ZNF100, VKORC1, MRPL14, CENPQ, UPF3B, RNF26, SF3B2, CRTAP, ACO2, SSBP2, COL9A3, CASP2, L3MBTL2, RSRP1, SKIL, DENR, NSL1, SRSF10, GALK1, USP11, AEBP1, NUDT5, TMEM70, MMAB, TUBB2B, SFMBT1, DCK, WDR77, RSL24D1, CDK19, BCL2L12, COL21A1, MRPS11, KDM5B, TDP1, BST2, H3-3B, CENPM, TUBA1C, TOPORS, ENG, ZNF583, MACROH2A1, PHB1, CEP97, UBTD2, MED4, GLRX3, PPIA, NTAQ1, GSTP1, TCF19, TRA2B, RBBP4, SND1, CLDN5, C1QTNF2, SMC4, TMEM14B, ACTG1, RHOT2, KLHDC8B, TBX3, TBL3, VCAM1, NSMCE4A, SNRPF, ITGA1, LBR, LRRC28, CDK16, ZFYVE19, CNTLN, CENPS, FBXO4, CCP110, CCNF, THRAP3, ISG20L2, LZIC, NUP43, DKK1, FANCG, NUF2, NUTF2, WFDC2, HMGN5, AP3S1, MRPL57, SKA3, NCAPH2, RPL27, FBLN1, PPFIA3, HNRNPA1L2, H1-2, CDK10, COPS8, TCEAL9, DEPDC1B, DEPDC1, KCNAB3, GPATCH11, NDUFS6, RPS3A, COL6A3, NUP54, SOCS4, COX14, KDSR, PSMG1, KCNE4, UXS1, LDLR, UBTF, CCDC15, CACYBP, PLXND1, ACTN4, MYBL2, TCIM, CCHCR1, TOX4, TOB1, NAA16, EIF5B, HPF1, FBXO42, ZNF141, LYRM7, CDIN1, SMC1A, CFLAR, MYO6, SGO2, CTSC, LPIN2, TRIP13, ST3GAL1, PHF1, KHDC4, CENPF, IVNS1ABP, CENPL, CDK5RAP2, TPGS2, PLOD1, LSM4, MAD2L2, E2F6, CFAP20, TPR, PAPSS2, MTCH2, CHAF1A, SPC25, SMAD9, ALG8, PFKL, MAGEF1, CDC20, NCAPD3, MRPL37, NFIB, MLLT11, ZNF85, RPS23, SHISA3, ERH, TMEM69, ALDOA, RNASEH2A, ARL16, HTATSF1, CLCC1, TOP2A, RPS28, SBF2, NAA15, DDIT4, AMPH, ATXN10, CNTROB, GSTM3, CDK4, ACO1, SMG9, H1-1, CPED1, NIF3L1, RPRD1B, ARHGEF25, CBX6, ITGB3BP, SLC35B2, MMP2, RAB9A, NGLY1, MRPL17, PXMP2, MIS18BP1, MAD1L1, TEDC1, PCBD1, GMCL1, RPL27A, SPC24, BNIP3L, ANXA2, ACTN1, CKAP2L, RSRC2, EXO1, HIGD2A, ELN, VCL, FOXRED1, CEP192, IFT20, C22orf39, PINX1, CRABP1, EMP1, MYLK, LSM8, C12orf57, CDCA7, RPL22L1, PRPSAP1, S100A10, SLC25A46, TOE1, BEX4, CHERP, PPAT, UGGT2, SACK1D, MGST1, SUPT16H, MZT2B, PSMC5, HILPDA, CDCA2, IFI27L2, ACYP1, NUP98, CEP152, CAMTA1, PDCD5, B3GALNT1, ZNF738, E2F8, TEDC2, MEA1, PHF6, WLS, ILK, MTHFD1, LSM2, HINT1, ARL4A, TSR1, PRKACB, TMA16, ATF1, MAP2K4, ZNF292, PARP1, INSIG1, ADAT1, SLC35A4, GNG11, BRIP1, EEF1E1, MTERF2, PLK4, MRPL13, SHCBP1, KMT2A, POLD2, RPL39L, GON7, GLO1, TMEM218, PAICS, KIF18A, NUP153, ELAVL1, CCDC14, FBN2, MBOAT2, DBF4, TLN1, FTL, SERPINF1, PDE1A, ZWILCH, MAK16, CYB561A3, SPINT2, EXOSC5, PSME2, RUSC1, EIF3D, UBXN2A, POC1A, DNAJC9, TFAP4, OGFOD3, PATL1, RAB5IF, CCDC77, VRK1, C4orf46, PLEKHJ1, PCM1, ZNF92, CAVIN1, CHCHD1, GNL1, NSD2, CAST, COL9A1, POLA1, NUP58, TTF2, MRPS25, ATG4C, CPAP, CCNK, HMGN1, KIF2C, PAXX, ACAA2, SEPTIN7, KLHL23, SNAP23, ATP1B3, ABCF1, ATP5MG, CNOT2, ZWINT, RNF40, E2F7, CEP44, SLF2, SNRPD3, RAC1, FAR1, CCDC34, FBXO8, CD83, ANKRD17, KARS1, NET1, DOCK1, LMNA, MT-ND5, GNB1, RFC4, POLA2, RAD51, REV1, STING1, PRPS2, ITGAE, TSPAN9, MGME1, FZD1, CCM2, PNISR, ZNF43, PTGIS, RCC1, C21orf58, JPT1, CNIH1, NKAIN4, AURKA, SMIM10, YIF1A, TCEAL5, PFN1, PNN, TUBB4B, RBM17, GINS4, TRAPPC4, PIGC, ELP5, RBM10, ATP6V1B2, NUP50, WDR76, PSME3IP1, ARMCX2, FADS1, SMIM26, GINS3, RACK1, KHDRBS1, SH3PXD2A, ASF1B, RAD1, MMS22L, AGO2, MICU1, NDUFA11, TIMELESS, PLEKHH2, SNRPD1, HDAC8, RAB34, TMEM18, SCMH1, NUCLEOLIN, KIF20A, SELENOW, LIN52, CIT, RAD23B, LOXL2, CASP7, DDX55, DRAP1, NDC80, UFD1, HSPD1, MRPL18, ZW10, POLE2, GPR180, CD248, NAP1L1, LIMCH1, ARPC5, MTRFR, DDT, EFCAB11, NUP88, MRPS28, GPAA1, ACLY, CDK6, WDHD1, PRR13, HLA-E, LAPTM4B, RAB28, ZNF22, UBA2, LRRC58, LIG1, LDHA, CDC7, PON2, RTL8A, EZH2, HNRNPF, FANCA, SLC25A4, TFDP1, PTDSS1, ZNF90, ATP6V1A, UQCRH, NFATC2IP, MEST, HSP90AB1, PDIA6, CRISPLD1, FOXM1, NNT, NEK1, EML4, THOC1, C14orf132, CNP, LRPAP1, NUCKS1, PTRH1, IGF2, JUP, GGA2, ENOPH1, PRPF38A, NPM3, IPO9, OSBPL1A, RAP1A, TBC1D23, MAP3K2, DKK3, CEP290, SREK1, RP9, ZNF714, BRCA2, PSRC1, CENPW, NEU1, CYBRD1, ARL13B, NCAPD2, MDK, RNPS1, NUDC, TRNAU1AP, MAP3K20, YAP1, CEP43, ALDH6A1, ORC3, PARVA, CMSS1, PHF20L1, EIF3M, MRPS6, RRP1B, FAM111B, ZBTB11, SIN3A, CHAC2, DNMT1, RAB2A, CCNG1, TRAF2, HSPA14, HAUS6, POGLUT3, SNAI1, H2BC5, ALKBH7, YWHAH, PBX1, INTS11, UBE2C, PTN, SMC6, AK2, DZIP1, TMEM109, RPL6, PMF1, SLC25A11, MAGOH, PRELID1, RMI1, SPCS3, ACTB, UCHL1, CEP250, STOML2, OGFOD1, RPA3, BRCA1, FN3KRP, TIMM8A, PCDH18, KAT7, FBXO7, NFIC, ITM2B, LUC7L2, RAD51D, CDCA7L, RTCA, RBP1, FLRT2, NUP107, LRBA, SRSF11, CCDC18, MBD4, CLN6, CENPE, ANKIB1, SNRPA1, RAF1, KIF22, ATP6AP2, MICU2, TCERG1, PRPF4, HDDC2, PSMD1, COX8A, SMG6, HMMR, GPRASP2, LYPLA1, APP, APEX2, THY1, TGFB1I1, CHD1L, PRTFDC1, SAAL1, FRMD8, DDX39A, PSMC3, SUZ12, PRIMPOL, APOC1, UBE2V2, CCND3, SAE1, MYDGF, MRPS26, E2F3, HDLBP, SEMA5A, GLOD4, SETD3, DMAC2, MSH3, ACADM, OLFML3, CCDC88A, DPY30, EPB41, TTC14, ARL2, AP3M2, MEIS2, MRPL36, ANGPT1, DDB1, CXXC1, CENPP, ADGRL3, PPP1CA, THOP1, FAM3C, TBC1D15, MYL6B, CADM1, ANAPC5, PRXL2B, FANCI, ARPP19, MRPS12, CHST14, MDFI, MKKS, DNA2, MCM2, HLA-C, DYNLRB1, RPP30, HMGA2, SHMT1, LSM3, RPL34, SFI1, ENO1, MIER1, TYMS, RPS15, ZSWIM6, FEN1, BUB1B, COX5B, CKLF, YWHAQ, ZNF704, SASS6, PRIM1, SLC25A1, FDPS, PTP4A2, SMARCA4, DDAH2, PRDM2, BOLA1, WEE1, UACA, CRKL, EEF2, ISG15, U2AF2, CISD2, HYLS1, PRKDC, GOLGA4, ST13, MAPK1IP1L, PKM, ASAH1, RPL31, RRM1, YKT6, HDAC3, SNRNP200, UBE2K, CEP162, TSC22D4, RPGRIP1L, CARHSP1, UBAC1, CENPX, PHACTR2, BLM, PRADC1, ITFG1, CKAP5, EXOSC8, SVIP, HLA-B, DDX19A, LMNB1, FANCD2, MYCBP, RNF168, NDE1, POLD3, TCEAL7, WASF1, PSAT1, ECHDC1, SETD2, CHURC1, RBBP5, COL3A1, SRR, MT-ND1, IER2, UNG, SRRT, HLTF, MTHFD2, SNRNP48, TIMM50, RPS17, ZC3H18, MFAP1, NAV1, TAGLN, CDK5RAP1, PHAX, KIAA1586, CCDC152, ZNF430, MOXD1, SF3B4, TEX30, CHMP2A, PSME1, SLC8A1, RPS7, ZGRF1, MAPDA, SUMO3, CIBAR1, MXD3, RAD23A, KIF23, SPAG5, COA1, POLR2D, ALKBH2, KLHL42, SPTY2D1, TLN2, ARL6IP6, HMGB1, H2BC21, SNX27, DDX46, HJURP, RBM14, CEP83, NUCB2, PGRMC1, TUBGCP3, SANBR, LAGE3, OGG1, CCT7, SNX7, POLR1G, LYAR, ADAMTS9, CDK2, MRPS15, TOP3A, DCTPP1, PKMYT1, PNKP, TECR, SNRPG, LPAR1, SSRP1, ABHD3, BANF1, MTSS1, ANP32B, TSEN54, HNRNPAB, DPM2, TRAIP, CLSPN, PRIM2, TMEM243, RBM28, LAPTM4A, TPM1, SLC5A6, BGN, KIF2A, CEP78, FLVCR1, SMCHD1, DLGAP5, KIFC1, XRCC2, DPYSL2, PPIF, PIAS3, WDR1, CAPG, CSTF1, LATS2, POLR2E, CTHRC1, COMMD4, ACADVL, SRSF12, ADISSP, TSC22D1, CPSF3, LRRC59, GEMIN2, TRMU, MAGOHB, CNPY4, TUBA1B, EIF4EBP1, CENPT, CCNB1, MRPL16, KIAA1328, TEX264, PM20D2, CDA, CEP295, ID1, DACT3, RALY, SHFL, NID1, PSIP1, CALM2, SPIDR, TROAP, UTP18, PDAP1, LASP1, YPEL5, PIP4P2, APOO, TTC1, RNF4, RPS20, CCN2, TUBB, OXR1, PCGF6, DDX50, GUCY1B1, DSN1, OSGEP, ERI1, HMGCS1, SRSF4, SGCB, CDC25C, ECT2, CENPC, GAS2, POLE, HAT1, POLR2M, EED, AKAP9, ATP5F1B, CHLSN, CEP55, BEX3, TIMM10, KLF10, GEN1, SMARCC1, CEBPZ, NMRAL1, POLR2F, ICE2, DSCC1, RRM2, SCAF11, IDI1, C1orf21, RAB8B, NDUFB6, MTF2, SNX5, MRPS16, CYSTM1, FGFR1, RPS5, HADH, WSB1, ZNF724, UQCRB, COPS3, MAP3K4, ATP5MC3, CSTF3, SLC25A38, MED31, TMPO, RBFA, ELOC, HPS5, FIRRM, SKA2, POP7, TCEA1, LYPD1, GPSM2, PSMD3, SENP1, TIMP3, ANKRD36, PLVAP, CHCHD2, PPP1R18, GPATCH1, NXT1, NARF, DDX23, HDGFL3, LMCD1, FADS2, HYCC2, GUCD1, ARID1A, PFN2, CHCHD3, GAPDH, DUSP23, IFT25, PPP2R3C, DERL2, H2AC20, NCBP2, FXYD6, PDHX, MNS1, NFIA, KIF11, EFHC1, BCAS2, TGIF2, GJC1, CDK5RAP3, ESYT1, SYNC, MED8, RAB27A, TAF1B, RBSN, TPX2, FUS, CHEK2, RPL35, MRPL12, HMGXB4, IQCB1, CCNA2, PRDX4, UQCC2, FBXO43, ZNF93, TRMT10C, EXOSC3, XIAP, PCDH17, SPECC1, NAGA, SRBD1, MCM8, CBX1, FTSJ1, RECQL, BRD3, YLPM1, L1TD1, ERLIN1, CPSF7, LRRC45, TRIO, RFC5, PRRT2, NUDT1, RNASEH2C, DYNC2I2, PRKD3, NT5C, SKA1, LRRC20, COPE, APPL1, KNSTRN, ISOC1, RND3, TM2D2, RAD54L, RACGAP1, COX7A2L, ROR1, BRIX1, METTL5, HAUS1, HIPK2, RBM7, DCP2, CDC23, H2AX, SUV39H2, SRSF7, PPDPF, POLE3, RPL14, BOLA3, PPP1R8, IGF1, PKD2, UTP4, UBR7, SFXN1, LEMD3, CDCA5, PDIA4, TFG, DZIP1L, C17orf75, TMTC3, ANP32E, GPATCH8, SRSF5, KPNB1, MIS18A, CIRBP, AK1, CYB5B, POLD1, NRM, AP1M1, UVRAG

Column: 13073_2019_615_MOESM5_ESM.xlsx-Cluster_6-Gene
Genes (1856): PTPRG, TRIM44, KCTD12, TEX9, POP5, IGFBP4, PAICS, GPRC5C, PRTG, LRRFIP2, CCDC74A, DYNC1LI1, TIMM13, C1QTNF7, AMD1, UBE2T, DNAJC30, ISOC2, ZNF24, AKAP12, CALM3, TRAPPC2, BMPER, MTHFD1, FLNA, MPC2, NIF3L1, AIF1, ATF7IP, NUDT2, LAMA4, CHD1L, SNRPC, HAUS6, SVBP, HLA-E, PDLIM7, MSL1, TUBA1A, PRDX5, PKN2, GCHFR, GTPBP3, POLR3D, MYO1C, POLDIP3, ZBTB38, CPSF2, PCOLCE, ANK3, PHLDA1, GSS, MTHFD2, RPL37A, CHD7, AIF1L, CTNND1, BEX3, ANAPC15, DBF4, GNG5, TARBP2, ID1, IMMP1L, DAB2, RFC2, IGF2, POLR2B, RPL27, POSTN, SPATA33, FANCL, CCNDBP1, PSD3, FAM174A, CD320, PRIM1, SLC25A4, AFDN, RWDD1, ECH1, ARL6IP1, PPIC, FANCF, MYL9, PAG1, MYDGF, TRIR, DNPH1, CCDC6, SCAF11, MYL12A, DHX15, SRGAP3, MIDN, EMX2, GGPS1, PDRG1, COL6A2, TGFB1I1, ARHGAP18, RASL11B, TSGA10, CHCHD2, DDX1, PRKAR1A, RPL7L1, DARS1, MNAT1, SUPT6H, AUTS2, GMCL1, TCEAL2, NF1, MCM2, TTC14, ITGB1BP1, PRKRA, BAG5, MT-CO1, RFC4, UNC119, KHDC4, KCNE4, DYNLRB1, TMCC3, HOXB7, ATP6V0E1, LEPROT, PNKP, COL3A1, EIF3H, FTL, ACIN1, TRNT1, DHX40, UBXN11, KIAA1217, CXXC5, MIEF1, PPP2CB, SERPINF1, FKBP4, KDM2B, THAP5, TANC1, TSR1, ZNF883, PARVA, CAP1, RPL4, CPED1, DCTN3, DCAF7, GPC3, HNRNPR, RCN2, CYYR1, YIPF6, TUBD1, ZMAT5, HOXB9, ACTG1, TUT4, KDELR2, TUBB2B, RPL9, HILPDA, CACUL1, FAM204A, ETFRF1, LDAH, RPS21, KLF6, COMMD2, ARPC2, GTF2H3, FREM1, NDUFAF6, COMMD3, TNRC6A, APOO, RUNX1T1, MAT2A, RPL7, BPHL, TKT, B4GALT7, JUNB, KANK2, TMEM97, EBP, IFT81, HSPA8, XPNPEP3, E2F6, TMPO, SYNE2, MT-ND6, OLFML3, CREB3L4, BMP4, ELAC1, GHITM, VGLL4, DNMT3A, CETN3, TOPBP1, CTSB, CCNT2, RANBP1, ZC3HC1, NSRP1, NASP, GOLGA4, GGCT, RPA3, CAPZA2, AP3M2, RHOBTB3, RBM3, JPT1, ZNF793, ISCU, CADM1, NFIB, HOXB6, EHMT2, HSD17B12, RBM4, PLAC9, RMI1, RAB3GAP2, TELO2, BRCA2, HNMT, PPM1K, NUSAP1, MDFI, C1orf35, TCEAL5, SH3BGRL3, EBF1, TMED5, FRMD4B, ZNF667, HNRNPC, MT-ND1, UGCG, P4HA1, COL4A1, RPL32, MEX3A, ASPSCR1, PNISR, ID3, CTBP2, GUCY1B1, FN1, PPFIBP1, MACROH2A2, CPE, MGST1, TMEM69, SHISA3, TM7SF2, LTBP1, MEOX1, FOS, UBA2, ENO1, SMARCA4, TCTN1, MT-CYB, IGF1, MYL12B, C4orf46, RABAC1, PRKCI, LGALS1, RPL24, UMPS, IGFBP5, N4BP2, RPL14, FSAF1, PCK2, NFRKB, GNG2, GTSE1, MDH2, CD74, RPS3A, YARS1, TSPAN12, ARHGDIB, PRRC2B, N4BP2L2, SVIP, CNBP, VCL, RAMP2, CAMLG, GPX1, HNRNPA1, PLOD1, HEBP1, PJA1, PNMA8A, TSFM, PCDH18, ATP6V1H, COTL1, PARD3, EMD, LPP, RPS18, ESCO1, ANKRD46, MTRFR, XPNPEP1, ZNF620, CEP295, RANBP17, COL6A1, NARS1, TPT1, BZW1, WDR83OS, PHB2, DYNLL1, ING5, SASS6, CEP89, ARPC5, SHPRH, PTN, SDR39U1, TRMT11, BRK1, KIF22, PPP1R9A, TRIM27, MID1IP1, COX16, CCDC137, DDX39B, KANSL2, R3HDM1, HADHA, HUWE1, HMGA2, UQCC3, GPM6B, CHEK1, RHOA, VCAM1, RPL18, ALDH18A1, EMP3, PKM, ACSL3, AAAS, EPCAM, ERAL1, RFTN1, SNRPB, MRS2, ATP5ME, ABCA5, RPS15, SMARCC2, RRM1, COL5A2, SOS1, ATG3, POLR3E, G6PD, TGFBI, SKA2, LIMCH1, ZNF429, CRISPLD1, MTREX, USP37, NKAIN3, UBE2E2, MIDEAS, RPL19, FAM241B, RPS9, MICOS13, UNC5C, CNRIP1, CCT2, RPS29, MRE11, CAVIN2, EAPP, PKNOX1, KLHDC2, SNRPD1, ARHGDIA, PEA15, CLSPN, ZWINT, ZNF714, GOLGA5, RANBP6, SEPTIN7, RNPC3, CCT8, ORMDL1, TMSB10, RAB3IP, MAGED2, GOLM1, EMP2, ALDH3A2, SYNC, GPX7, METTL2B, POLR3GL, GRIN2A, CD99, FDFT1, NCAM1, RCL1, NSL1, SUMO1, CCN1, CTSK, C8orf33, G3BP1, PPDPF, ANP32E, LUC7L3, NCOA3, SFRP2, TTF1, ENG, EMC10, YEATS4, NAP1L1, PPIB, PAPOLA, LPAR1, ATP5PD, COA1, TIMP3, HMGB1, ZNF766, TMEM263, MAP1LC3A, TRAF7, RBM41, NUP62, EPB41, SOCS2, SGTA, METTL3, TRIP6, PCBP4, MT-ND2, SNRPA1, EEF1B2, CDO1, TMEM192, OLFM3, EYA1, ORC6, LYPD1, DYNC2H1, ICE2, NME4, BRCA1, DAXX, ST6GALNAC3, BUD23, HSPD1, FCGRT, SMC2, RRP15, ARID5B, ZNF426, PBRM1, MAP2K6, MBNL1, AIG1, SMARCA2, ROR1, MYL6B, CARD19, EIF3I, PTBP1, GLA, SDC2, MPHOSPH6, ATF4, DYNLT2B, MRFAP1L1, DENND5B, RAD17, SRSF1, ANP32A, IRF1, RPP38, TCIM, ZNF322, ANXA11, DMTF1, RRP1B, EED, SEPTIN6, ANXA2, ANXA1, SLC39A10, CCBE1, ITGB3BP, TIMP1, FIS1, SRSF11, HNRNPF, TOMM34, ALX1, POLD2, ATP6V1F, RPS11, SLC8A1, SF3B2, COX5A, DIXDC1, GPANK1, EPRS1, CRIP2, GRPEL1, ZDHHC12, FAM3C, KLHL23, H2AJ, FOSB, NFKBIA, SCP2, RARG, ZMYM2, WAPL, NOP14, SPARC, EIF5B, BCAM, VDAC2, PPP1CB, SLC16A1, AKAP9, MYL6, GTPBP4, MAD2L1, ESYT1, ARL3, IL17RD, B2M, EMCN, FAM111B, GSTP1, JTB, MEF2C, GSTM3, TPM4, SNAI2, MLH3, CFL1, CALU, P4HA2, ARPC3, POLR1D, RRM2, CCNB1IP1, CNOT7, TMEM80, PHF6, CDCA5, EID1, BOLA3, ZNF3, PFDN5, MMS22L, HSP90B1, METTL16, WDR1, CDC42SE1, IGFBP7, RPS2, NHLRC3, HSDL1, ZFP36, AIRIM, RPL36AL, LRP6, ALAS1, FILIP1L, TEX30, ZFP90, ATM, NUP107, PLOD2, GUCY1A1, SNF8, BRD7, PDGFC, RPL6, LSM4, TMEM204, NR2F1, LRBA, CAPZB, OARD1, AHCYL1, ARGLU1, NDUFS2, EHD2, FN3KRP, RPL13, LAPTM4B, NT5C2, CITED1, ADD3, IL6ST, GMNN, ZNF738, SMG6, UBC, FBXO9, MTHFD2L, SSR2, SMPD1, GINS2, HSF2, OLA1, TAGLN2, GGH, SEC61G, S100A11, EGFL7, FDPS, CCP110, OST4, ANAPC16, CTTNBP2, S100A6, CD81, HNRNPDL, SNX3, MAP2, SF1, NUP160, H2AZ1, CDH7, COL21A1, STING1, THOC6, TMEM237, SMAP1, ARF1, NOP53, SFXN1, TCF12, NAE1, SQLE, NSMCE4A, CALM1, FAM114A1, DEK, ISLR, DCAF10, INKA1, RHEB, TMEM67, UPF3B, RBM14, BST2, FGF7, FUBP1, MT-ATP6, YWHAB, BRCC3, ATXN7, STMN1, HMOX2, CYP1B1, TIPIN, CYB5R3, RPL10A, USP1, ZNF146, PBK, LRCH3, FAU, CNKSR3, NUDT16, CLIC4, RFC3, CDK1, TOR1AIP2, SUMO2, EIF3A, KIAA0232, GPBP1L1, CD83, PLD3, SUPT16H, ANAPC7, EIF1, NUDT11, TMEM50A, TRMT10C, TOP2A, PALLD, CCDC32, RBM12B, RPS23, RBM23, CPSF7, FERMT2, CD63, ACP1, PRELID1, KLK6, HIBADH, CEP78, PISD, PCNA, TFAM, NLN, DNAJC8, TSPAN6, POLR2L, ESD, RTN4, ATIC, MBD1, SF3B1, TNS2, ENAH, GSTA4, NHP2, TOP1, JUN, IAH1, EDF1, NAA16, GNAS, BCL9, MYH10, PPP1R10, TAGLN, RICTOR, SMYD4, CXCR4, MYO10, UQCRB, MKI67, RRP1, CAMTA1, NUPR1, MORF4L1, THSD7A, TMEM123, USP14, SUPT20H, SLC37A4, TUBGCP4, CNOT10, LCORL, QTRT1, KRIT1, DERL1, ZRANB2, DYNC2I2, SPRY1, BID, FHL2, DAP3, TNFRSF1A, COL1A1, TSPAN3, RPS25, SNX5, TCOF1, FBN2, RILPL2, MACROH2A1, PDGFRB, SPINT2, AKR1B1, EIF3F, PSME4, GLOD4, CLIC1, CENPW, PDGFRA, NAA38, DDX23, NCBP2AS2, TCF3, YWHAE, MAT2B, FAM219B, OSBPL9, EPB41L5, CAPN2, SOCS3, DNAJC9, ATP5F1C, RAB2A, TRMT61B, MT-ND3, BRD8, SMC4, INTU, LRIF1, DNAAF2, GNL3, TBX3, ABI2, ZNF136, HLA-A, RPS27L, SNAPC1, EFEMP2, CNOT1, UQCC1, ANKRD11, RUVBL1, BICD1, IL10RB, ZNF75A, TBL1XR1, ATOX1, RPS16, UTP20, LEAP2, NEXN, SBNO1, NNAT, SNRPG, LIMS1, LUM, ATP13A3, MCM3, C21orf58, PCM1, UACA, TMX1, RPL23A, SLC20A1, ING3, GJC1, ZFTRAF1, ZNF106, NID2, SIAH1, TARDBP, HACD3, ECSIT, KATNA1, NFIA, CDH6, ANXA5, BTG3, PDIA3, MRPL32, DCTD, MMD, CCN2, DDX55, SIX1, BSG, MPV17, CRABP1, CEP350, CCDC34, RPL23, TFDP2, VRK1, XTBD1, RALB, COL1A2, ARID2, RPL5, PCLAF, UBE2A, DDR2, KRR1, POLR3K, ADAMTS5, TNFRSF19, SUZ12, TOE1, YBX3, MTMR4, DIS3L2, SRSF10, TPM1, HIPK2, HEY1, PHACTR2, PNRC1, KRT8, IARS1, THOC7, PAX2, ELP3, MYLK, NCBP3, CDK10, GSN, CAVIN3, NACA, PABPN1, SEPTIN10, DDR1, ITPR1, BYSL, AAGAB, ACTR3, FXYD6, PAFAH1B3, C1orf21, NME1, RSU1, CCL2, SRI, CDC37L1, PSMD6, CAPN1, TP53BP1, NR3C1, WDR33, AASDHPPT, DERA, ZNF90, EXOSC5, USO1, SGO1, RPL11, ATRX, MRPL24, PTMS, KTN1, TCHP, PEPD, GNB4, OGN, CKS2, MDK, ENSA, BMS1, TTC19, BAG2, SPG21, SDCBP, HSPE1, BBS2, TIMCC, RNASEH2A, DKK1, HNRNPK, TXNRD1, TMEM254, GNG12, AIFM1, IFI27L2, ARID1B, MARK3, DCTN6, MAP3K20, SLC2A3, PARP1, ADH5, POLR2D, RPL10, FBLN5, PSAP, BIN1, TMEM256, TDG, DCLRE1C, COL6A3, RPSA, NDUFB8, TIMMDC1, ISG15, KRT18, SELENOW, ITPRID2, RPS27, LGMN, CLIP1, POGZ, PCDH7, NAA25, BRIX1, PMF1, ACOT7, NSA2, ASAP1, EXOSC2, QSER1, B4GAT1, PTGR3, PACSIN2, CCDC50, NDUFB7, MRPL27, MGME1, MTAP, RPS20, PCBD1, RAD51C, SLC38A1, ATP6V1G1, CREBZF, EPM2AIP1, C15orf40, EMP1, UNG, SMDT1, EEF1E1, SALL1, RAB13, CENPU, PCDH9, EGFR, BDP1, STK25, EIF4A2, IPO7, HLA-DMB, LAMTOR1, ZNF721, GUK1, JAK1, LRRC17, BEX2, MRPS5, CLN6, RNMT, TRIM16, PDE1A, CCDC88C, DSN1, IMMT, IPO5, CREB5, WDR43, HPRT1, TLE4, LIMA1, TSHZ2, CCDC43, ZC3H8, ID4, CD200, PSME1, TFB1M, RTKN2, SLC36A4, RPS15A, VPS28, RPS28, CALD1, ADAMTS1, PXDN, ITGA1, LAPTM4A, GYPC, MGMT, DSCC1, CGGBP1, MCM6, SUCO, NSD1, SERPINH1, ATP6V0D1, RHOC, TMED9, ACTN1, PAK1, RPN2, ATP1B3, AP2S1, PSMA4, STT3A, PRICKLE1, RTF1, GNG11, TFPI, SMTN, UBA6, SELENOM, S100A10, REC8, DLC1, NACA2, CD151, ARMC9, AHSA1, ARB2A, AMT, FHIT, MRPL18, DDX24, EDNRA, FLRT3, EIF3K, ADGRA2, PRIM2, PYCARD, ZNF516, DHTKD1, CELF1, OCIAD2, S1PR3, RNF181, EIF2B4, PFDN4, PSIP1, CCT6A, PPP4R3A, VASN, TUBB6, SHISA2, MRPL57, JPT2, SLC25A5, TMED4, NFIC, NOVA1, PTPN14, MYC, RPRD1A, NIPSNAP3A, ARLN, FZD3, SCOC, SET, AK1, CD1D, C11orf58, SUB1, NME7, ECHDC2, SERBP1, PPM1G, POGLUT1, ITGB1, EXOSC8, NBAS, TFG, HSPH1, TMEM170A, TOB1, TIPARP, WT1, THRAP3, PCYOX1, CDC16, PELI1, RPS8, ARMCX3, MIS18BP1, FBXO21, ZNF462, LCOR, ACTA2, STAT3, NCBP2, RAB1A, COL18A1, ZPR1, AP4M1, GLMN, MAPK10, PPP1R16A, MRPS26, ARHGAP29, PAK2, CALM2, CDC6, UTP18, SHOC2, C12orf57, MCAM, CDC42SE2, HMGB2, RRS1, POU2F1, AKAP8, CDH11, MGP, MAGEF1, CHORDC1, SULT1A1, UBE2W, FEN1, CDCA4, IFT38, TSPAN9, ASCC1, RBMX, NUB1, CDK6, HSPB1, PUM1, TOGARAM1, FBXO7, NEDD9, SENP5, RALBP1, USP10, REV3L, SELENOK, PDLIM1, SCAMP1, KBTBD7, RAP1B, MED17, CMSS1, MAP2K7, DST, COL2A1, RPLP2, U2SURP, NEMF, PTPMT1, CISD2, PRR13, AP3M1, SMC1A, SORBS2, NOL11, FASTKD2, PA2G4, HAS2, MRPS9, RGS4, PDIA6, LRRC61, RABEPK, TMEM107, DAAM1, DKC1, KIFBP, PPIL1, HOXB5, MAX, PRR4, SPTBN1, COPS7B, NT5DC1, ZNF195, SAE1, ORC4, RNF130, ZKSCAN1, CEP41, MSH2, WDR54, ZMYND8, C1orf122, TSC22D1, CDH2, NMT1, PSMB5, FLI1, SLAIN2, RPL38, TUBB, MFAP4, ZNF512, BTG1, PRXL2A, RABL2B, MTCH1, SUV39H2, SSB, PMAIP1, SRSF6, SPRED1, PON2, CSRP1, SLF1, CMYA5, ARMC8, KNOP1, PRMT1, MCM5, CSTB, INO80C, ADAMTS9, MSRB1, BCAR1, P4HB, PIH1D1, SQSTM1, COL9A3, TMSB4X, PRKDC, PCNX4, MAP1LC3B, BROX, PCGF6, TSPO, MARCHF6, RAD9A, CLNS1A, PSMA2, VHL, KIF9, SEC61B, TSEN2, BEX4, GALNT7, DMKN, TASOR, MMP2, SNRPF, ZNF232, ERV3-1, MED4, EZR, RFC5, G3BP2, PSMC3IP, NOP10, HELLS, ACYP1, TNRC6B, TRIM24, CDC5L, GPX8, UQCC4, PEX19, CD9, GOLM2, NUDT15, HSP90AB1, HINT3, NOLC1, PEG10, DCTPP1, UBE2I, CDKN1A, MAP9, NRP1, CKAP2, MLF2, CHML, ETHE1, TRAPPC1, ZNF626, HOXB3, SIGIRR, EXOSC10, PRC1, KRT19, TSTD1, TMTC4, RPS3, CKB, PAX8, SMARCA5, CLTA, MOXD1, CCT7, CXCL12, KPNA3, UQCC6, SPARCL1, ZBED1, BMP7, AP3S1, ENOSF1, RBPJ, HIRIP3, SUGP2, MTCH2, CTNNAL1, COPG2, BTG2, MRPS31, CENPM, CEBPZOS, LTBR, PDLIM2, PLPP3, MEAF6, FAM217B, SHMT1, DDX20, PLAGL1, PDCD4, MT-ND4, MSH6, ORAI2, DCTN2, RND3, ARMC6, SSBP4, GPATCH2, NUP88, CDC42EP1, BLVRB, CUL1, CRCP, ELN, FBXO5, SYS1, IER3, ETV4, HDLBP, PTPRF, TOMM7, LITAF, TYMS, WASHC3, DCAF5, RPS27A, U2AF1, DDX5, OLFML1, SLC25A13, CNN3, MMP14, VTI1B, MCM4, ACAT2, ZNF430, CRTAP, SEC31A, EZH2, EFHC1, VMA21, NUBPL, RAD51AP1, CNPY4, SMARCD1, GAPDH, RSBN1L, MRPL19, SLIRP, ZFPL1, KDM5A, TET1, TRIT1, MRI1, GNPDA1, NFYB, SKIC3, SERPING1, MYO6, CD248, IST1, BCCIP, MECOM, CCDC14, DSP, LDLR, RAB5C, MRPL42, CRTC3, CAAP1, SKAP2, SERP1, WDR73, PSMB6, WDR48, RBM4B, NUDT21, ZNF704, LSM5, AMOTL2, COX15, OFD1, ZNF708, DDX46, F2R, DNAJB1, CHMP5, CENPH, ZNF385D, RNF7, FLVCR1, ELF1, BAZ1A, HSP90AA1, SRRT, TPP2, PIGU, DECR1, POLE3, GSTO2, FLRT2, ZNF608, RPA2, BASP1, ILF2, HMGN5, EMID1, IGF2BP3, WARS1, ZYX, C2orf68, TCEAL7, ASF1B, ATAD5, TIMELESS, FAT4, BRD3, LRRIQ1, CHMP2A, SCG5, HMGB3, BGN, THY1, RPAIN, INTS14, NUDT1, NEDD8, CCND2, KLHDC8B, SOD2, FKBP7, LASP1, KIF21A, FUOM, HS2ST1, COL5A1, CALCOCO2, PMP22, MT-CO3, ALG8, BLOC1S1, SETD6, NSD2, DNMT1, ARL5A, SPCS2, PTTG1, SLX9, MYLIP, C20orf96, RBMS1, HYAL2, CRABP2, FRA10AC1, RFX3, HOXC6, DENR, NKAIN4, IFRD2, ZFP36L1, PRPF19, PRPS1, PGD, CENPN, COX6A1, IER2, YIPF4, MSH3, PLPBP, FADS1, C1R, GIGYF2, TMED10, PNN, DNAJB2, CYREN, CFAP68, GSTK1, RBBP4, SECISBP2, GULP1, RSF1, CSTPP1, SINHCAF, ARF4, PRDX3, CXADR, DHCR7, RTN3, PSAT1, PNPT1, HLA-C, IFT22, MYH9, AURKB, VMP1, HERC2, LAS1L, NHERF1, DROSHA, FOXRED1, SFT2D2, HELZ, OSTC, FAM161A, SPAG16, CSTF3, WDR6, GMPR2, PUM3, RBMS3, CCDC28B, YARS2, HAT1, CHCHD5, MRPS28, PIP4P2, RAI14, FHL1, ASRGL1, DAPL1, CLDN11, MLLT10, AAMDC, PDCD6, UBB, SLC39A6, CDKN1C, PPA1, KIF3A, C1orf54, LHFPL6, RPS14, WASF3, SMARCC1, HNRNPA2B1, GNAI1, CCNI, GARRE1, TLK1, NFATC2IP, ZNF43, ITGA8, CLU, ZNF664, ZNF770, TAX1BP3, FHIP1B, RAN, HNRNPA0, CSE1L, RPLP0, SYTL2, RFK, C8orf76, ZNF827, MIS12, COG2, HIBCH, FIBIN, ATP5F1E, SH3RF1, ABLIM1, STK4, MSN, BCL7A, NAP1L4, FSTL1, SPOCK2, GABARAPL1, PLAT, ZNF124, COL12A1, NIPSNAP1, HMGCR, ARL6IP6, EBNA1BP2, RPL30, ATF7IP2, CCDC91, LMCD1, ZNHIT1, MCRS1, EIF4A1, CENPF, HSPA5, CERS6, RRBP1, HMGCS1, NIP7, SH3BGRL, MRPL37, LXN, TM4SF1, DDX11, WFDC2, IRF2, CBR4, CBX5, TRAP1, CEP85L, C1orf198, OSBPL10, VIM, CAVIN1, CINP, MRM2, CNN2, LIG1, PPP1R15B, MCM7, KPNB1, NUDT3, RPL35A, LOXL2, CCDC112, UQCR11, ZMAT2, RNPS1, PCP4, CUX1, AASDH, FANCA, NSMCE2, SRRM1, CKAP5, PLS3, CYRIB, PDHA1, HINT1, ILF3, JARID2, FLOT1, ZFP36L2, REL, GOLIM4, FTH1, MAPK3, SSRP1, PKDCC, LARS1, AHNAK, SERF2, DHFR, POLR2M, MSI2, PPAT, THOC1, EPS8, LIMD2, CD34, XRCC2, POLD3, DPCD, GTF3A, CTPS1, HNRNPA3, YAF2, ACTB, RPA1, GLIPR2, MTF2, INIP, JAG1, VEZT, LTAP1, SELENOP, RPS24, RCC1, TSLIG2, PRR14L, MT-CO2, ANP32B, ZNF593, HMGA1, SELENOF, NIPA2, SCCPDH, UCK1, RPL12, PANK3, UVRAG, RNF216, COQ10B, TMEM59, SRSF3, SRPK1, BAZ1B, IL11RA, ATAD1, RHOT2, ZNF91, EPB41L2, VCAN, CENPK, ILK, FAM53C, NOP56, ADGRG2, PBX1, OSBPL1A, C12orf76, E2F3, RAB11FIP1, GOSR1, FKBP11, ORMDL3, MED31, UBE2L3, GDE1, VPS72, CAND1, RBP1, ZNF439, FBN1, METTL2A, EFNB2, POLM, SSR4, FOXP1, SLC38A2, HDGF, ITM2C, RPS5, TRIM37, TCEAL9, RBM6, CYBA, LPIN1, EIF2AK1, PHPT1, DLG1, RALGAPA1, PARK7, PROX1, LDB2, CCAR2, MIS18A, IFT57, UBAC2, RRP7A, YAP1, RFC1, MLST8, POLA2, FRZB, PCMTD2, NDUFB2, DUT, COL4A2, HMGN1, ELK3, AKR1A1, RERG
